Gene lists read by software from the paper's tables and supplementary files (Rummagene). Names were converted to human gene symbols, whatever the organism studied; row order is not kept.

Genes (123): TNFRSF13C, GPNMB, MSMO1, ANKRD29, SCD, PLAC9, KRT39, DDIT4, FBLN5, SIGIRR, EMID1, RNF157, PHLDA3, CXCL1, FAM124B, HSD17B7, TMEM45B, C7, KRT7, DHCR7, CHI3L1, SULT1C2, FABP4, OR4X1, IL1R2, GXYLT2, ADGRD1, FIBIN, MMP9, ELOVL6, VSTM2L, DDX3Y, ERICH5, GARNL3, GSTA4, TFF3, NSDHL, JSRP1, ACSM1, OR4C46, SLC16A4, EMILIN2, IDO2, CXCL6, DDB2, ACSS2, CH25H, PLCXD3, JCHAIN, CDKN1A, SUSD3, DCDC2, NCAM2, FBXO27, CYP2C18, RGS2, CYFIP2, RAB26, EPPK1, CD83, PPP1R3F, GRM8, RAB25, ERAP2, CTSG, DUSP2, SCGB3A1, CFTR, FADS1, CCN2, FDFT1, IL22, FOXN4, FCGBP, HES6, NOL4, CIART, STAG3, CILP, SNORC, CAPN9, PRLHR, PCDHGC4, IDI1, ZMAT3, RAB3D, FDPS, ACE2, CBR3, KLHDC7A, PTGDS, CHEK2, THSD4, EBP, EFEMP1, TYMS, FCGR3B, FMO2, POTEB, CYB5R2, CAVIN3, CATSPER1, ALDOC, HMGCS1, RNASE6, CSTA, CIB3, GJA10, ACAT2, CIMAP2, ABI3BP, BIRC3, CXCR4, BPIFA2, RASEF, GPX7, CYP51A1, SNX10, NEB, RGCC, LSS, SQLE, CPA3
Column: upregulated_DEGs_in_GSE59045_and_GSE45436.xlsx-grade_III_vs_I-genesymbol
Caption: Supplemental Material, upregulated_DEGs_in_GSE59045_and_GSE45436 - High Squalene Epoxidase in Tumors Predicts Worse Survival in Patients With Hepatocellular Carcinoma: Integrated Bioinformatic Analysis on NAFLD and HCC  Click here for additional data file

Genes (32): VSTM2L, DNAH11, CD83, IGSF21, OR10R2, SYDE2, SQLE, IDI1, FABP4, JSRP1, RTN2, TMEM45B, HMGCS1, CITED2, TENM2, EPPK1, DUSP9, DIRAS1, MSMO1, FADS1, LRFN5, RAB26, SRMS, LTBP1, GCK, HSD17B7, IL1R2, VIL1, LGI1, CIB3, HSPA1B, RANBP3L
Column: upregulated_DEGs_in_GSE59045_and_GSE45436.xlsx-grade_II_vs_I-genesymbol

Genes (1625): PAK6, AIF1L, CENPW, ATG10, ARHGEF39, SIX4, CENPF, POLE2, E2F7, CACYBP, GTSF1, ITPKA, TRIM31, SPAST, PLPPR2, FGF21, RFC4, DDOST, RECQL, NANOS1, RBBP5, TRIM11, CENPE, PLP2, BAP1, RHBDF2, SLC7A6, SALL2, PNCK, GEMIN2, POLD1, DUSP9, ARID3A, DNAJB2, MCM8, PPCDC, RNF144A, OXLD1, GNL2, POU2AF3, SMARCC2, MFSD11, THAP10, HRAS, NUSAP1, PDCD2L, H2AC8, STXBP6, STX6, BICD1, COL4A2, CCDC134, DDX46, AURKB, COL15A1, MND1, BRI3BP, GPD1L, LYSMD1, CHD3, UNC119B, RNF43, SACK1D, TGIF2, TCEAL8, CYREN, DEGS1, TLCD1, SPATC1L, MED27, PRAME, CENPU, BEX2, PGC, HDAC11, CHRDL2, MKI67, THBS4, BZW2, FANCA, ABCD1, STK39, TBCE, ADAR, TACC3, ZNF764, SNRPD2, SNX30, GAL3ST4, ZMYND19, GYS1, SF3A1, PTGFRN, RNF157, TUBGCP5, H1-0, TXNL4A, ARHGEF5, UCHL1, CKAP5, SLC12A2, UMAD1, NLRP11, TMEM147, H2BC21, TRIM68, UBE2S, TK1, ZFP41, FERMT1, TROAP, CHMP4C, BORA, IGFBPL1, MMP12, SPA17, PRR15L, JAZF1, RFC3, CDR2L, ZNF682, PRKD2, SLC26A2, CNNM1, CCDC138, ACTL6A, RBM8A, ADNP, MCM4, EPCAM, ZNF84, STK36, TPX2, FRMPD1, ELL3, CEP97, RNF24, MASTL, TRIM28, MDK, CENPL, SOSTDC1, SF3B4, ZNF512, DPP3, LGALSL, MAPRE1, PRXL2B, C17orf75, SPDL1, CHEK1, SORT1, PREB, DENR, VPS54, GPSM2, KLHL13, SLC68A1, UBL4A, ZNF253, OFD1, PTTG1, DGCR2, PMF1, XPOT, TYW2, DDIAS, MARVELD2, MYH4, CRNKL1, CCDC24, DNAJC9, CSTB, MOSPD1, KBTBD3, KIF20A, CEP78, RBIS, PRDM15, HDAC4, ZNF418, XTBD1, CA12, IFT81, MPZL1, HSDL1, RACGAP1, PLOD3, CFAP418, ZNF518A, INTS8, CEP295, NPAS2, FAM3B, LAMB3, ZKSCAN4, KIF2C, FANCE, NABP2, AFP, PARS2, RFXANK, PAPLN, ZNF101, CCDC137, ETAA1, WDR35, UBAP2, FGD1, RRS1, SLC25A19, PCED1A, TMEM258, ZNF623, SLC75A1, BLZF1, ZNF16, ITGB3BP, TCHP, STXBP5, TAF1B, NQO1, PMVK, MAMLD1, EXOC2, ARFGEF2, CYP2R1, SPAG4, CABLES2, RPRD1A, RRM2, ADCY6, DSCC1, LIX1L, PAQR8, LRRC42, GREB1L, ISX, CCDC170, HOXA13, PGAP4, KHDC4, C2CD5, KPTN, CEP192, MAGEA12, EBF1, MACROH2A2, CAP2, ZNF792, NACC2, RAD54L, GON4L, LRR1, ATP8B2, AGBL5, NUP62, CTSV, MSI2, DARS2, SMYD4, VIL1, ELOVL7, ALKBH6, PEA15, MID1IP1, HUNK, CBR3, TMEM168, FOXO6, SPIN4, C8orf76, C22orf39, PDZK1IP1, CYB561, SMARCA4, PLEKHH1, RRAGD, AMIGO1, SLC39A10, PIDD1, ZWILCH, BICC1, TAF4, NUP43, NRAS, PYCR3, DET1, MCRS1, DNMT3B, SAC3D1, TSNAX, ZNF813, ARHGEF3, DYM, SPATS2, COL21A1, CRTC2, HAUS3, SMYD3, SAE1, SPSB2, STC1, JPT1, STIL, HACE1, POLA2, ZSCAN9, SLC45A4, PTPDC1, COPA, CDK1, HSPA2, LRP4, CACNA1D, MFSD6, NOL12, STT3A, CPLX1, RIOK1, CDK5RAP2, RCN2, FBL, APLP1, IRAK1, XK, PIGZ, CCDC34, TFPT, UBE2C, DHX57, EPRS1, RGS5, GABPB2, SFR1, RAD21, PSMD3, LANCL1, CEP19, ZNF700, TMUB2, ATIC, MIS18A, HYOU1, MAPKAPK5, PGBD5, BLOC1S4, H2AC17, CBX4, LAMTOR2, DCAF16, MAL2, LPCAT1, NDRG3, LYSET, CEP55, ZNF680, NIPA2, BAK1, HRCT1, WDR46, LLGL2, MSH2, FEN1, ARL4A, DCDC2, LMNB1, UFD1, TRPC1, ZNF318, TAGLN2, ALPK3, HSF2, TSPAN15, PPP1R9A, PLA2G1B, LGALS4, RIBC2, LDLRAD3, CS, UBR5, OLFML2A, RAD9A, INTS7, AHCTF1, RUSC1, MRAP2, COG5, ESPL1, SLC25A40, MNAT1, DUT, DLK2, ZBTB41, SPOCK1, SKA3, ARHGAP44, WDR76, SEMA5B, C1orf198, CTNND2, ENPP2, ARFGEF3, DYNLT2B, KIAA1586, RRM1, SPATA16, HES4, MCTP1, AKR1B10, TRIM59, RFX5, PUF60, APOBR, AGAP1, CABIN1, PLK1, BLMH, SERPINI1, WDR13, IRX3, GOLGA3, KHDRBS3, HOXA5, SYNGR1, GPR160, ACYP1, XPO1, NUCB2, ZFP62, TCOF1, RNF8, MAPK13, ZNF280C, PODXL, WASF1, CDC25A, C4orf46, ABCC1, HMGN1, TRMT2B, SLC16A9, HJURP, PRKDC, NEURL2, EDC3, PCDH17, SETDB1, CETN3, CCDC117, RAD51AP1, CDC25C, WDR5B, CD109, PLVAP, TRIP13, DAXX, CCT6A, SMC6, IGDCC4, TTC9C, THEM4, PTK2, SUSD4, KCTD6, NCAPD2, TRIM71, SLC39A1, TRIM52, ARHGEF9, DNAJB6, ZNF563, FIGNL1, SSNA1, CPSF4, EIF3H, ENAH, ZFP30, WSB2, WASHC5, HIGD1B, SUPT3H, THOC7, NEIL3, SLC29A1, C2orf68, TRAF5, USP14, NSD1, SKA1, ZNF587, CPSF2, DKK1, TTC39A, TBC1D31, ORC1, ZSCAN16, PHF5A, ZW10, XAB2, DCLRE1B, TMEM160, CHKA, ZNF2, MORC2, VCF1, MRPL48, NTAQ1, RNF2, IL17D, KDELR3, NAP1L1, COMMD2, RRP15, DQX1, FAM53C, C1orf74, KCNE5, POGLUT2, RNFT2, TRAIP, GNPAT, ZNF527, BMF, PJA1, OSBPL3, ITGAE, JAG2, TPD52L2, CKAP4, VRK1, SULT1C2, E2F3, ANKRD29, CASTOR2, GRAMD1A, PALD1, FGF13, SLC25A39, ABCC4, ZNF34, FBLIM1, ZNF57, DHX37, HNRNPUL1, C5orf63, DNMT3A, RGP1, SLC51B, LAMP3, SPRYD3, CYBC1, ACTN4, LARGE2, ZNF765, IMPDH2, RBBP7, ATP6AP1, C9orf40, TTC13, MAML1, PRR11, CSE1L, DUOX2, CEBPA, H2AX, GMCL1, MANEAL, CPE, HENMT1, VEGFB, EHF, BARD1, CDCA8, DAPK2, RAB11FIP4, RASL12, HOXC10, FHIT, SNF8, DSN1, IKBIP, MNS1, PARP1, PEG10, SLC12A8, SMS, TRMT6, RDM1, PRKAB2, STRBP, ZBED4, NKIRAS2, GCN1, NUP42, PHETA2, DPH7, G6PD, NECAB3, CDC20, ARHGAP39, PITX1, PLPP2, TRIM24, DNAAF5, VSIG10, ZNF432, TKT, DBNDD1, RNPS1, ANLN, NEU1, CCDC43, YJU2B, BBS10, ZNF530, DDX20, CDKN3, SNRPD1, NUDT1, RBM12, ZBTB3, PLPPR1, OTUD3, PABIR2, EGLN3, MRPS23, RFC1, NDC80, ASPM, TMEM145, BIK, FSAF1, MCM6, SDF2L1, PHYHIPL, PIGX, CCHCR1, ZNF300, LYPD1, MAP2, KIF21B, PRRC2C, TOP2A, DGKD, PRPF3, TUBB4A, RALY, KNOP1, DLG5, SSUH2, ACSL4, PAQR5, NEK2, UBE2NL, SLC26A9, TOPBP1, PIGU, ZDHHC23, PRCC, PSMG3, SYNGAP1, ETV4, KAT7, PHOSPHO2, PTPN14, PDCL, NEB, VANGL1, ISG20L2, JCAD, APPL1, IBA57, APOBEC3B, RECQL4, LCN2, KIF23, CCNE2, ZNF585A, RAD1, AKIP1, ROBO1, ZSCAN26, BRMS1, SLC61A1, TMPRSS3, MARK4, TMEM201, CCDC142, SUCO, ZKSCAN5, KLHDC8B, SALL4, HSPA14, SNRPB, MUC13, GSTO2, ZNF581, DBF4B, INTS2, CCL20, PUS1, PAGE1, SRXN1, SLC44A3, TSC1, HMGN4, TUG1, SOX4, SACS, SPINK5, PSRC1, GLDN, SH3BP5L, KLF13, AACS, KPNA2, NUP107, SAP130, NUDT17, ZKSCAN3, SNAP25, MDC1, MACROD2, RBM42, ARFGAP1, IQCE, FKBPL, GGCT, CCDC191, SYNM, NSA2, ZHX1-C8orf76, ALDOA, KIF21A, TMEM250, KRABD4, SOWAHA, RIT1, PIK3C2B, KRTCAP2, ODC1, CEP131, CANT1, CYB561D1, LYSMD4, BDP1, CCNB2, PAXIP1, JADE3, PKN3, TYMS, SFI1, SPDYE2, MCM7, DCK, TIGD1, HPS4, POC1B, COCH, ZNF382, MCAM, IGSF1, AMMECR1L, SEC22A, SUV39H1, NLK, TMEM54, MCM3, PRELID2, PAGR1, NAA40, SLBP, WDR53, KIF4A, HERC2, EHMT2, PYCR1, TBC1D16, COMMD8, RALGAPB, KNTC1, NEURL3, SNRNP200, GORAB, PDZK1, MTFP1, FIRRM, CD34, DONSON, PCSK1N, LRRC14, FBXO45, RFC2, PARP12, SLC5A11, POLG2, FAP, TOP6BL, ARL16, NELFB, CCDC86, UPK3A, RBM24, ERFE, BEX3, MCM5, DCUN1D2, ZNF532, TBC1D13, ORC6, GINS3, LRIF1, SLC22A15, DTL, NEURL1B, UBE2E1, SLC41A1, TPD52, TMEM91, LRRC1, URB2, MAZ, METTL4, ZNF587B, CSTF2, NSUN5, ITGA3, CTDSPL2, FAIM, FCGBP, PRR19, POMZP3, MSTO1, OCRL, GJC1, NRM, EML6, SFN, SMAGP, SOCS7, PABPC1L, DNAJC6, AURKA, TAF3, MTMR2, CCDC167, PSMD4, LRFN3, POP1, SANBR, PGBD1, CDT1, ZNF83, TOX3, LRRC69, SNX27, YEATS4, ZNF232, CAMSAP2, PCSK9, MCOLN3, PROSER3, CELSR2, CDC25B, SKA2, PCDHGA4, GREB1, TRIM6, IL22RA1, PRR3, H2AZ1, UNC13B, HEY1, COX4I2, UBE2T, SPNS1, AIRIM, MBLAC1, POLQ, NPLOC4, PAK1IP1, HIC2, TMEM200B, BUB1B, GNA12, ANKRD65, VPS45, SPRTN, SAXO1, CLDN15, NAA10, ERICH5, PRTFDC1, AP3M2, LAMC1, SHCBP1, CD24, GTF2H3, PLCB1, PARP2, CDCA7, NUP210, TATDN1, GPANK1, ZNF284, FTSJ3, LSM2, KLHL12, COL4A1, GPR88, RPS21, BRCA1, PRKX, RCOR3, PCOLCE2, DHRS11, ZNF165, ZNF43, ZNF329, CLN3, BTBD3, POTEM, FADD, CDCA4, EIF3E, NAXE, PODXL2, GPATCH1, TARBP1, CCNB1, KLC2, POLR1G, ZNF184, EFTUD2, CENPH, KIF14, TTLL1, ANP32A, UBAP2L, MICB, KIF15, STC2, PLEKHG2, FBXO27, WNK4, GTF2IRD1, FAM220A, SLC1A4, SRRD, MEA1, HEATR1, THUMPD2, TUBG2, UNG, IGF2BP3, MLEC, OTUD6B, CAPRIN1, ABL2, SAAL1, CTPS2, RMI2, NEDD4L, SMG5, DEPDC1, DNAJC5, NVL, NME1, COXFA4L2, NT5M, ZNF793, OIP5, LBR, RAD18, CDKN2A, CELSR3, ASNSD1, NKAP, ATAD2, CHD1L, EXO5, DEPDC1B, ZIC2, YWHAZ, TUBA1B, FRAT2, FERRY3, GDAP1, CCDC15, SEC24C, OCA2, TSEN2, NUF2, ADSL, ZNF239, SOAT2, C10orf88, ZNF200, TDG, XPO5, ZNF692, ACBD6, KIFC2, PRUNE1, COP1, ZNF77, NRCAM, LAGE3, SOCS5, RBM4B, PTPRG, EEF2KMT, NME6, ANKRD39, TRAM1L1, PDGFRL, GAS2L3, GRK3, NHSL3, RBM3, TMEM106C, EFNA4, GPR158, HEXIM2, ARHGAP4, E2F8, CENPQ, CKAP2L, ADISSP, CABYR, MICALL1, ZBED8, SKP2, RBBP8, TRIB3, CKB, ALG6, ZMYM1, NXT2, CCDC77, FABP5, RPIA, KIF18B, ELOC, GNAI1, ZNF512B, SLC7A11, S100P, ZNF468, DMKN, BCL7A, C1orf216, CDC45, SSR2, TTF1, CRIP3, CILK1, MSX1, RTN2, E2F1, TET1, THEM6, GMNN, TTK, FIBP, DUSP12, NOL8, ILF2, PIP4K2C, ZNF789, CDC6, CNIH4, ZNF282, MAP4K3, PLA2G7, CDK4, LINGO1, TBCB, ASAP2, PTP4A3, ZNF30, DDX55, TIPIN, POGZ, ZNF678, RAB3B, SIRAL2, SLC6A8, RCC2, DSG2, CHAF1B, PARD3, GLRX2, PPARG, FNBP1L, KIF11, INAVA, PNMA1, GTSE1, HAUS7, GATAD2B, KLHL23, PAQR4, CBLL1, CKS2, PSME3, SLC38A6, FOXP4, ZNF320, CDCA3, RAB23, EPPK1, CBX3, BAIAP2L1, CA9, CNOT6, LRIG3, KIF18A, KIF7, FAM216A, ZNF256, MGME1, RMI1, NDRG1, C21orf58, EPC2, H2AC6, FAM222A, DPH3, P3H4, RAD54B, ALG1, FAM168A, STIMATE, RNPEPL1, TMEM237, KRABD3, CHEK2, FOXM1, ASRGL1, DRC8, TLR5, ECT2, SESTD1, THSD7A, MPHOSPH9, RNASEH2A, FZD6, COXFA4L3, SNRPA, CLTCL1, JPH1, SPAG5, KLHL7, ZSCAN31, NUDCD1, TAB1, PDZD11, GPX7, DKK4, ZNF85, NUP155, FANCG, BICDL1, CKS1B, GNAZ, BOLA3, GINS4, SPAG1, FMO1, RPS6KL1, RETREG3, POLR3F, MITD1, NPTX2, KNSTRN, TCF19, TSEN15, TRRAP, DENND4B, TP53I3, DENND2B, UBE2M, NUP160, HYLS1, SOX9, BCR, CNOT10, SMC2, LRP2, GINS1, ENPP4, ALDH18A1, LZTS3, GLA, C4orf17, HNRNPU, NSMCE2, RPL22L1, COA6, HOXC6, ZNF600, PSPH, C14orf132, COL2A1, PBK, USP37, RTN4RL1, HELLS, SPC24, DDHD1, DBR1, TDRKH, MAP3K9, NAA20, ZFP82, DIS3L2, ATAD5, PSMC3IP, ZNF296, ZNF251, SASS6, ITGA6, OSGEPL1, EFNA1, AKR1C3, DYRK2, ZWINT, MATR3, ZNF618, MRPL9, YBX2, HS6ST2, CPSF3, FOXQ1, BCL11A, PSMC4, ZC3HAV1L, SSRP1, PCLAF, ZDHHC13, BCAT2, ZBTB26, PLEKHG6, SP5, SMC4, NPM1, RAB24, CCNA2, NIPSNAP2, VNN2, WDR5, SPC25, MYL6B, UNK, GCNT3, TRIM16, UBL7, ZNF337, HMGB2, SWT1, MEP1A, BCAP31, SEMA3G, C8orf33, FKBP11, RBM12B, VANGL2, PKDCC, METTL21A, SGO2, GMEB2, FANCI, HMMR, MAPK12, NUAK1, ALYREF, POLR2D, ZNF426, PRC1, LSM4, ERP27, POLR3C, HOXA10, LYRM4, KIF20B, SCGN, FAM162B, PRSS3, PLXNC1, UBE2Q2, DENND5A, ARPC1A, IMMP1L, HMGXB4, NEK4, FBXO5, HMGB3, WFS1, ZSCAN2, GLMN, ZFYVE26, SPRING1, CDH13, WDCP, SATB2, TP53BP2, PKN1, SOX12, DGKH, CCNE1, CDKN2B, SLC38A12, MYO5C, EZH2, SCAND3, ZNF669, SCRIB, C6orf62, SF3A2, ITGA2, CTHRC1, SAMD13, MAP7D2, PIWIL4, FDPS, BCL9, MELK, ZNF836, MTCL1, TMEM101, CAPN2, CLGN, POLA1, OLFML2B, PDGFA, CAPG, RAB9B, KIZ, TUBG1, CCL25, TNFSF15, NEDD1, PPM1E, ERMP1, LAMTOR1, RPS6KC1, IGF2BP2, KIF2A, NSD2, EXO1, WDR54, GSTT1, LRP11, MIB1, METTL18, MMGT1, REXO4, BOD1, SH3RF3, IPO9, POC1A, FAM24B, ABHD8, PI4KA, UNC119, CPD, ARCN1, NUP205, AAR2, DNAJB11, BROX, STMN1, GDI1, ZNF112, FBXO43, CORO2A, SYNE4, SLC39A4, VPS72, SELENOM, EIF2D, XPR1, EIF1AD, HIF1AN, LAPTM4B, GDPD1, MAGED2, TMEM117, UAP1L1, SPINDOC, RFC5, PKM, METTL3, DBF4, LIG1, TMEM68, EIF5A2, MSANTD3, ENO2, ABCC10, HKDC1, DLGAP5, ZNF142, ZNF217, SCAMP3, GOLPH3L, CEL, PM20D2, CHTOP, EEF1A2, KISS1R, TMEM267, DAP3, BLM, PCNA, RBP7, LPL, TIGD7, UQCC6, FAM222B, FPGT, HSPA13, S100PBP, DHRS13, MAGEA6, IFT172, SAMTOR, CEP72, ZNF572, SIPA1L2, COG2, SGCE, ADGRD1, PLAGL2, FAM50A, CDCA5, NT5DC2, NINL, PRKAA2, SLC39A13, SLC35G2, ZBTB9, TOMM40L, TMEM98, ATG4C, DEK, ZNF143, TUBD1, ZNF322, CENPK, PGAP1, MACIR, SVIP, MAVS, DDX39A, TRIM45, SPP1, NETO2, CNTNAP1, DNMT1, ZNF558, PLAG1, EME1, PPIL1, ARNT2, ARHGEF37, MMP9, CDKN2C, FUT4, GLMP, PIMREG, ZSCAN22, TMEM216, CEP68, COX7B2, SQLE, REG3A, KLF5, TTLL4, PLXNA1, MYPOP, SPINT1, ZNF514, GPAA1, WDR70, CSPG5, ZNF786, FANCF, CLIP2, SLFN13, HAUS1, ZSWIM5, LIG3, BCAT1, MTFR2, ZNF628, ZNRF4, TAF5, KIT, TM9SF1, KIF3A, ZBTB34, ZNF260, B3GNT5, MCM2, PRIM1, GAL3ST1, ASF1B, USP21, CDCA2, DLK1, ESM1, UBE2Q1, BCOR, ENTREP3, SMN1, ATAT1, KLHDC3, KIAA1549, PAFAH1B3, MAGEA1, SOX13, SMARCAL1, PAQR6, FAM110A, IFFO1, SECTM1, LARP6, NCAPG, SAPCD2, RRP36, PRRT3, PLCB3, C12orf75, CDC7, GGPS1, FLVCR1, C5orf34, SNRPE, TRAF3, AGPAT1, TNFSF4, YY1AP1, CCDC93, EPS8L3, RALA, PRMT3, BRIP1, ATR, SPINK1, ANKRD27, CIDEC, FLAD1, DDX11, C2orf76, PPP1R35, DBN1, TSPAN8, NUP37, GMFB, ANXA2, PIAS3, TP53RK, TAF6, MAP4K4, CENPM, TUFT1, KIAA0232, POLR1A, BLTP2, G2E3, LOX, LHFPL4, SCAF1, ANKRD33, CDC23, GSTA4, CMSS1, PHF19, OCLN, GPC3, NCAPG2, UXS1, RPRD2, KRT10, CBX1, NCBP2, STIP1, GNS, TMEM38B, MTR, UHRF1, PIGC, IVNS1ABP, NEMP1, CUL2, FAM219B, CCNF, CBFA2T2, PUS7, MCM10, COLEC12, BPGM, JMJD4, MAD2L1, NCAPH, ASAP1, USP20, MKKS, NARF, MAPK9, CDCA7L, RHNO1, KCNMB3, THY1, APOLD1, HSPB1, RPL39L, EFCAB7, DUSP28, BEND3, TMEM65, SNX15
Column: upregulated_DEGs_in_GSE59045_and_GSE45436.xlsx-tumor_vs_adjacent-gse45436-genesymbol

Paper: PMC7137641
